Gene lists read by software from the paper's tables and supplementary files (Rummagene). Names were converted to human gene symbols, whatever the organism studied; row order is not kept.

Genes (5): ATP5PF, F2, F3, F5, F7
Column: 12879_2018_Article_3122.nxml--Factors
Caption: 2. Since eigenvalues were more than 1, seven meaningful factors were extracted, which explained 66.25**3**  Factor characteristic value and variance contribution rateF1F2F3F4F5F6F7

Paper: PMC5941627
